Source: Rummagene, which extracts columns of genes from supplementary tables. Genes are given as human symbols even where the study used another organism, and not in the table's order.

Genes (11): ARHGEF28, CEP192, CSDE1, DNAH11, FOCAD, MRGPRF, MYCL, POLR1E, SETX, WDR89, ZNF610
Column: AJMG-174-724.nxml--Gene
Caption: association results exceeded the gene‐wide significance threshold for SKAT‐O or burden tests (p < **2**)  Gene‐wise testsPOLR1ECEP192ARHGEF28DNAH11FOCADCSDE1WDR89MYCLMRGPRFSETXZNF610

Paper: PMC5669020
